Paper: PMC8253534
Source: Rummagene, which extracts columns of genes from supplementary tables. Genes are given as human symbols even where the study used another organism, and not in the table's order.

Column: fped-09-679279.nxml--Gene
Caption: unaffected individuals (Figure 1C). No other potential pathogenic mutation for macrothrombocytopenia-related phenotype was found (**Table 1**)  Characteristics of the genetic variants identified for the proband via whole-exome sequencingCACNB2LIMA1PNPOCOL7A1IL17RDARL13BC9DNAH11KCNH2ACTN1FANCL
Genes (11): PNPO, KCNH2, COL7A1, FANCL, ARL13B, IL17RD, LIMA1, C9, ACTN1, CACNB2, DNAH11
